Paper: PMC8917807 (part 2 of 2)
Source: Rummagene, which extracts columns of genes from supplementary tables. Genes are given as human symbols even where the study used another organism, and not in the table's order.

Column: LSA-2022-01397_TableS2.xlsx-Tissues_-_Proteome-subunit
Genes (1837): AP2B1, MYSM1, SIN3A, SF3B4, RBPJ, DEK, PSMC1, MOB2, WDR75, CSTF2, MRPL13, MED25, COG7, E2F5, DKC1, MLIP, MRPL17, EXOSC7, MT-ND1, CIT, SUGT1, RBBP7, NEIL2, STK25, BLOC1S4, METTL17, DHX15, SLC27A1, CNOT1, GTF2A2, VPS41, PRPF38A, CSTF3, DDX20, RPL26, ORC4, ZEB2, STX2, PHF5A, MED28, PRP4K, RPA2, POLR2L, AP3S2, PDS5B, DDX3X, TRIR, SMARCA5, NDC80, EIF3A, APC, MRPL1, ELOB, VPS33B, YWHAE, MOB3B, EIF4A3, CHD4, UTP15, GEMIN2, POLR3D, TSEN54, TLE1, MLLT6, DAP3, HNRNPK, GRAP2, GTF2H2, PCF11, SMARCAL1, YWHAB, POLR2C, STX1B, JADE3, SUPT5H, IARS1, SPEF2, MSI2, CTNNB1, TBL1XR1, ING2, SART3, NCOA3, MARK2, PLCE1, EWSR1, PPP1CA, ACTB, NSL1, RPS25, GSPT2, GNL3, ACTL6B, RPL36, TUBB2B, RAD21, TUBB1, ZRANB3, MRPL32, AAAS, AP3D1, FAM50B, NDUFS3, ACTBL2, THOC7, VPS11, SETD1B, CBX4, OGDHL, ITGB2, SEC31A, PRKAB2, YAF2, ACTR3, NBN, CD9, ARID1B, MAGOH, MED30, ORC3, CBX8, MSL2, PEDS1-UBE2V1, PPP4C, CBL, RPL22L1, INO80C, YPEL5, GTF2IRD1, BRMS1, RFC4, EIF4G2, BPTF, TPR, LSM5, CCNA2, SEL1L3, PPP2R1A, PLCG1, NUP93, PARP2, PWP2, CLTC, NUP153, TRAPPC6A, RPL24, COPZ1, CCT8, TCEA1, EEF1D, RANBP9, PARP1, MAX, SF3B2, COX6A2, REPS2, STT3A, ERCC3, NUP98, STX16, RAB8B, PTBP1, CDC73, CDC42BPA, SMARCD1, SSB, SMARCA1, RBM5, GNB4, SEH1L, HMG20A, CEP350, EIF2B5, PSMB3, DNAJA4, CDK16, BRMS1L, H2BC18, MED19, SAP30L, USE1, CABIN1, RPS27, ILF2, EIF1B, RPS16, BCKDHA, STX3, AMOT, GEMIN4, ATAD3A, SUPT16H, RPL13, CYFIP1, TSEN34, MED24, GRB2, UPF3B, AP3S1, BRD1, ATP6V0D1, PSMD9, TLE3, SLC27A6, ZEB1, MAP2K2, TAF6L, ATP6V1C2, DCTN2, MRPS9, DDX6, H3-3B, CHMP7, TAF1, CSNK2A1, PSMD5, MRGBP, NSMCE2, PPP6R1, SEC24A, GTF3C2, HNRNPD, CAV1, PSMD8, ZMAT2, CDC37, BCCIP, CSTF2T, WDR3, SNAP23, RBBP4, MAEA, MED4, RPP21, CPSF6, LAT, C1QBP, CHEK2, TRAPPC8, M6PR, ZWINT, SETDB1, MSL1, HPS6, UQCRFS1, POLR1F, VPS72, GRPEL2, MTF2, CNOT11, KAT8, CACTIN, MED17, TBPL1, SEL1L, ATRX, SRC, DYNLL2, ATP6V1G2, LSM2, ATP6V1B2, COX5B, MED27, EIF2B4, MRPL22, SRP19, POLA1, CDK7, NDC1, URI1, CLU, MRPS11, SVIL, PFDN4, EXOC2, TAF5, ING4, PPP2R5C, RBL2, EXOC8, BLOC1S2, BCAS2, PRKAA1, UPF3A, JADE2, VAMP4, RAD50, PSMB4, RMI1, RAN, POLR3B, PCID2, TSEN15, POLE3, MRPL33, MAGEB1, ATP6V1B1, MPHOSPH6, SYVN1, SMARCD3, SNAP25, EIF3G, TBKBP1, GTF2H5, HSP90B1, RPS6, ROCK1, CDK14, ACTN4, STK38, EIF2S3, BTAF1, PSMA6, MLLT3, LIN52, CDC42BPG, RPL7L1, MRPL21, POU2F2, RRAGC, POU2F1, AP2A1, POLR3H, XRN2, H2AC21, CENPK, TRAPPC2, PAK2, ELOA, PSIP1, EIF3I, BARD1, RPS20, SMARCA4, ASF1B, EP300, INTS10, COG5, RING1, EIF6, HNRNPR, CNOT8, RBM10, POLR1E, CTR9, PPP2R5A, STT3B, PNN, RPL30, NCAPG2, ATP6V0C, RPS18, KAT2A, RINT1, COPB1, FRG1, MRPL23, ARPC5L, MIS12, PHAX, ARFGAP2, ATP6V1F, TUBG2, TAB3, TINF2, RPS19, POLR1D, PSMC5, CALM2, PHF20, GTF2I, STX1A, ATP5IF1, BUB3, ZFYVE21, XPO1, PRKAR2B, EXOSC1, TRAPPC10, CDC27, PSMA4, KIN, NOL6, MDC1, PRPF6, H3-7, NAA15, TAF3, ATP5PB, KMT2E, MCM5, PRMT5, CTBP1, DLST, SF3A3, CLUH, TXNL4A, LSM4, XAB2, PTPRB, DCAF5, ARPC1B, POLR1A, KAT2B, LIN54, KAT7, RPS3, INTS13, PSMD11, PFDN6, PPIG, TIMM17A, EXOSC3, TIMM50, FANCD2, RMND5A, GLE1, NUP205, MYL6, TRIM33, RPS17, MAGEA4, UCHL5, WIPF1, PIGK, TLE4, RPS9, CBX2, RABGAP1, SEC11A, CDK1, ATP6V1G1, PRKAR1A, SUPT3H, GTF2H1, SRP54, NOS3, BLOC1S3, CBX1, HSPA8, ERLEC1, RPS23, C9orf78, UTRN, ARPIN-AP3S2, TUBE1, MRPS5, MCM3, RALY, STK24, CALM1, CALML4, RPL7, PSMD14, EVI5L, ERBIN, ACTR8, CPSF3, SIN3B, OGT, NAA11, SF1, ACIN1, PHC2, MRPS6, AZI2, HSPA13, EZH1, SNRPD2, ATP6V0A2, RPL3L, KDM6A, RARS1, HNRNPC, CDKN1A, ELP5, CACNA1B, TAB1, TAF4B, HORMAD2, GID8, UTY, RBM23, TAF8, GNAT3, CCT7, ARF5, MRPL2, GTF2H4, MAPK6, POLE, FAU, CWC27, GP1BA, PAAF1, TAF10, AFF4, CCNYL1, RRP7A, SRP14, THOC6, TRRAP, EEF1G, RPL18, DYNC1I1, BRPF3, ATP6V1H, FUS, MAP2K1, CDC16, PSMB5, NSMCE1, RPL35, CPSF7, RPL15, MYO1E, RREB1, TBC1D1, HSPA9, LIN37, CDK17, MYH8, ITGA2B, WAPL, RECQL5, YY1, MRPL45, COP1, PFN1, GEMIN6, IKBKB, RPS15, ERH, EFTUD2, LSM8, RPL5, MED11, MRPS7, TMED5, PIGS, MRPL38, MGA, TAB2, POLR2H, SLC27A4, TOP1, PPP2CB, AP1B1, API5, CCNT2, NOTCH1, EIF4G1, ACTR3B, KLHL8, RPL4, MFHAS1, NAA50, TNIP2, SAP130, EZH2, RNF7, HCFC1, ITGB4, RYBP, MAGED1, PPP1CC, RPRD1A, SIKE1, HNRNPA3, ATP6V0D2, MOB3A, NDUFAF1, PIGT, SUDS3, SRP72, DPF2, USP28, MRPL43, NCBP2, BRPF1, CBX3, PRKDC, INCENP, POLR2G, DDX23, SUPT7L, PRMT1, RPS3A, CAPZA1, HIRA, HTATSF1, HNRNPU, MED31, ASF1A, DYNLL1, VPS29, ZNHIT1, ARF4, SLTM, CNOT9, GNB5, MNAT1, JUP, COG2, TBC1D4, PCNA, EXOSC4, WRN, PMF1, VPS35, CCT6A, PMS2, RPL12, SMC1B, TRAF6, KDM1A, SEC24B, SMAD4, PSMB8, SMC4, WDR47, CWC15, TAF2, RASSF1, HEATR1, ATP5MG, SAP18, CENPT, RSL1D1, DMPK, TAF6, SEC23A, RPL14, ARHGAP17, ACTA1, MLH1, RCOR1, ZNF830, HNRNPM, SHROOM2, CDK3, POT1, NAA38, GNL2, TAF9, KANSL1, BBX, MRPS35, NCAPH2, ESR1, PPIL2, H3C12, CCT4, CHMP2A, TUBB4A, WDR36, CPSF2, INTS11, GNB1, POLR2B, MED10, PRKAB1, PDIA3, TUBB8, SELENOS, NIN, NFRKB, POP1, MED18, GTF2H3, RABEPK, CDC34, H2AC18, ELP1, ACTA2, SLC27A2, STAG1, TADA2A, LCP2, GANC, TAF5L, AFF1, PPWD1, CCNY, RNF2, MRPS23, TMED3, CPSF1, H2BC14, ELP3, POLD3, TMED4, MED13, EIF2B2, FAM32A, MAP3K3, DHX35, CETN3, VPS16, SNRNP200, TLN1, AP1G2, FAAP100, PSMD2, RPS13, CBX7, POLE4, MBD3, NUP210, GNB3, MBD2, ERC2, COG3, MED9, CRCP, MCM7, DDX1, EIF2S1, EIF4E, CSTF1, DDX21, RPA1, RBBP8, PPP1CB, MYBBP1A, MRPS2, COPS4, ARNT, RPLP1, REL, ACD, ATP6V1E2, COG6, DNAJA2, ZNHIT2, POLR3A, STXBP5L, VPS39, NAA16, RPS29, ECPAS, INTS4, SEC16A, NXF1, ZMYM3, KAT5, COG8, MAGT1, WDR83, HPS3, RPL3, RPL31, RPS5, MCM2, HNRNPDL, SF3B5, TRAF2, SMC3, NINL, UXT, PSMB1, BRCA1, PAK6, GPS2, UBE2R2, TFDP1, DRC8, BOLA2B, CCNA1, XRCC5, STON1-GTF2A1L, ELP4, BUB1, RPN2, CDYL, COMMD3-BMI1, MRPL46, ISY1, FBXL15, SETD1A, EPRS1, MED21, EEF1B2, DAG1, MAML1, C22orf39, SMC5, PPP1R3B, NXT1, ACTR6, DCP1A, GNAI2, MRPS18C, HGS, EIF1, ING5, DNAAF10, MCM3AP, ATP6V1D, HDAC1, THRAP3, POLB, MED7, INTS15, XRN1, POTEJ, LARP1, PFDN2, RPSA, CNOT4, DDX41, TUBA1B, EEF1A2, DMAP1, CCDC12, IQGAP1, SEC11C, LSM7, HORMAD1, COX6A1, ANAPC4, MED23, AP1M1, POLR1G, RPS2, PSMD4, PAF1, HNRNPL, GEMIN7, CNN3, PHF1, EHMT1, MED29, PHF21A, G3BP1, PES1, EIF2B3, POM121C, RPS15A, MRPS10, PIK3R1, RPS27A, TOMM20, ATAD3B, NUP43, USP7, CCND1, DRAP1, MIF4GD, MRPL34, CCAR1, MTA3, MLLT1, DDOST, AP1G1, RANBP10, INIP, PDS5A, SAC3D1, RNF113A, SNX1, PDCD4, AHR, GATAD2A, SPCS2, CECR2, ATF7IP, TCF4, RPRD2, RRAGA, NUMB, ATP6V0A1, ENY2, PPP2CA, CDC23, ZNF217, INTS2, DHTKD1, ACTL6A, XRCC6, PDRG1, SNX6, GTF3C1, COPA, STX4, EIF2B1, ATP6V1E1, POTEI, PHC3, SMARCB1, NUP50, RPLP2, YWHAG, CETN2, WDR82, LMO7, CCT6B, NDUFB6, KIF4A, ALYREF, TIMM17B, NFKB1, EIF3B, MRPL40, FBXL2, ECSIT, COPS8, ARPC1A, CCNH, EMD, GRAP, NUP62, GTF2F1, CASC3, MMS22L, ANAPC2, CAPZB, GTF2B, IKBKG, PSMC4, GPATCH1, PRPF3, ATP5F1C, EIF4A1, TJP1, UPF1, PPFIA3, PBRM1, TUBA8, EPN1, DPY30, GP1BB, SAR1B, PSMA1, GTPBP4, DCAF10, SRP68, SGCE, TUBG1, VAMP1, PSMB9, CLIP3, CENPO, MAGEB2, LAMC1, EED, CALR, RRAGB, RPL10, MALT1, WDR26, INTS6, WASF2, ETF1, ZRANB2, VPS33A, CD2AP, ELOC, STX11, SMARCE1, RFC5, CENPQ, SF3B3, CREB5, NCAPD3, COX7C, CUL4A, PI4KA, TIMM44, PRPF8, WDR77, NUP155, RBBP5, GTF3C4, KARS1, MRPL3, VPS18, MED8, VBP1, PSMB7, MRPL15, ACTG2, SMC1A, NFKB2, LIN9, UQCRB, SH3KBP1, RPL29, STX18, BAZ1B, CNOT3, MAPK4, TADA3, NUCLEOLIN, ARID1A, PYM1, AP3M1, TMED10, PRPF40A, COPS6, GRPEL1, LRRC57, SEC23B, KLHDC3, KIF11, ORC5, PDHA1, WDFY2, TRAPPC5, POLD4, RPL18A, HMG20B, TIMM23, CCT2, EHMT2, CSNK2A2, RFC1, MED1, EXOSC8, CRNKL1, ASB2, PXN, TADA2B, LLGL2, EIF3C, ANAPC10, RPL11, CDC5L, MT-ATP8, AP2A2, PSMA2, WDR24, COPZ2, HNRNPA1, EXOC6B, ATP5PO, PPP1R3A, CSNK2B, TUBA1A, POTEF, RPS28, RPS11, PRKAA2, COPB2, TBC1D24, CEP131, SF3B6, CDK9, TDRD3, DLAT, ANKRD2, NUP214, RB1, NDUFA1, NCOA6, POLR3E, CUL5, VCP, INTS8, TBL3, RALBP1, TMED2, PSMB2, PPP2R5D, BTRC, ATP6V1G3, COPS7A, PSMD12, CNTRL, PAXIP1, TOP2A, PSMB6, ITGB3, HDAC3, UBQLN1, SMARCA2, RBM39, MAST4, PEDS1, VTI1A, IPO4, MED15, COPG1, NCOR1, BACH1, NCAPG, HSPA6, NKX3-2, MRPS16, RNPS1, KSR1, PDHA2, EXOSC9, VAMP3, PHF10, GJB6, DET1, UTP6, ZNFX1, RPS14, NUF2, MT-CO1, TERF1, DDX10, DERL2, PCGF1, GID4, SLC27A5, CXXC1, CHRAC1, PDP1, RPL17, WDR59, TUBA3E, GNAI1, SMG1, EPC1, RPL23, SF3B1, ARPC5, AEBP2, INPP5K, NUP37, YY2, TBK1, PPP2R5E, CKB, NKX3-1, NCOA2, POP5, ANKRD28, MTA2, RPS7, DICER1, STAG2, CKM, TRIM28, UBE2V1, MSL3, CBX6, NDUFS7, PDHX, ACTC1, SNRPD3, BCKDK, NUP107, MRPL44, ATP5F1B, STAM, YWHAZ, PSMA5, RPS8, SNRPA1, AMN1, CENPS-CORT, DAZAP1, RPL34, CCT5, WAS, MEPCE, PQBP1, MSH2, MAP3K5, PPIH, KMT2A, CALML3, ARFGAP3, PPP2R2A, UQCRH, TCERG1, TP53BP1, HDAC6, RPL37A, MED6, SLIT2, MAP3K8, TRAPPC4, PRPF31, INO80, AP1S1, MEAF6, COPS2, TERF2IP, POLR2A, EPC2, CUL2, STAM2, RPL9, NOP10, BLOC1S5, TANK, NUP85, INO80B, MRPL16, LSM3, COMMD3, GNAZ, NUP35, TAF11, TMED7-TICAM2, INTS3, ACTR10, GNAO1, PLRG1, HSPA4, TP53, LUC7L, MRPL10, TESC, CNOT6L, EXOC6, ARCN1, MYH9, SLC27A3, TIMM21, BLOC1S1, EP400, LEO1, COPS5, MCM4, RPL26L1, RRAGD, MRPL41, GNB2, MAP2K5, PPP3CA, SUMO1, TARBP2, SNAPIN, COG4, VTI1B, CWC22, MRPS15, DDX50, TOP3A, ELP2, ATP6V1A, VAV1, THOC2, COX4I1, EXOSC5, CCNB2, CCT3, VAMP8, ANAPC1, PAK3, AGO2, CD47, BCOR, EHD2, MOB3C, RBX1, SUPT6H, FIP1L1, INTS9, DAD1, SNRNP40, IVL, ABI1, INO80D, CHUK, EXOC5, RPA3, ITGA6, SDE2, RAB13, COX5A, PALS1, KMT2C, SEC13, FKBP5, RPL10A, DSN1, CLP1, CHAF1B, TMED1, PATJ, UQCR10, GLG1, PTGS2, PRKAG2, EIF3L, PRKACB, CAB39, POLR1C, JARID2, NAA10, RPL7A, ITSN2, TRAPPC6B, EEF1A1, YEATS4, ERCC6, FAM50A, ANAPC7, RUVBL2, PSMA7, CAPRIN1, GNAI3, HSPA2, ARPC3, PRKACA, INTS12, DDX53, EXOC4, RPL22, RPL13A, TUBB4B, DDX39B, PSMD13, TRAPPC1, ARMC8, CNOT2, EIF4G3, SAMD13, GTF2E1, HSP90AB1, RECQL, DIDO1, TFAM, HNRNPF, SNU13, HNRNPUL1, H3C13, DNAL4, DHX16, TOMM7, DAXX, MOB1A, MAP3K15, CHMP4C, GATAD2B, THOC3, HEXIM1, MORF4L1, ACTG1, NELFCD, GNL3L, SPTAN1, LAMA3, DDB1, TAF15, VPS26A, DPF3, WBP11, TOMM70, PPP6C, KLHDC10, MFAP1, EIF3J, ERCC2, BUB1B, DNAJC19, UPF2, CCNB1, SF3A2, ATM, TCIRG1, MRPL53, MCM6, CTNNBL1, RPRD1B, TUBB3, RAD51, HNRNPA2B1, PSMA3, FBXL20, CCNT1, NME5, KLHDC9, UQCRQ, SNRPN, CAB39L, ARPC2, SF3A1, POTEE, U2AF1, MOV10, DNAH9, COPE, POLE2, GEMIN5, ELL3, CYC1, DDX39A, PSMB10, ACTN1, NCKAP1, NASP, MRPS14, TUBA1C, CHMP4B, RPS12, THOC5, WDFY1, SAFB2, RPS4X, HNRNPA0, NDUFA6, PSMD10, CAPZA2, GANAB, EIF5, EXOSC6, TUSC3, PHC1, TUBAL3, CHMP3, KDM6B, FLNA, POLR1B, AP3B2, COPG2, CDH1, RCOR3, POLD2, ANAPC5, BRK1, EXOC7, TOMM22, NOLC1, STON1, COPS7B, SMN1, SAR1A, RPL23A, IKBKE, NPM1, KANSL2, MAGOHB, NUDT21, MT-CO3, ST13, DLD, TERF2, TARDBP, MSI1, PDE6D, PTK2, PSMD7, GAPDH, MRPL4, TUBB, CTDP1, CDK11B, RPS4Y1, LSM6, PSMC2, GTF2H2C, RPP30, NABP2, SSRP1, RPS24, PDXK, UTP18, RPL27, PPP3CB, EXOSC2, H2BC12, THRA, CHD3, ILF3, ARPC4, PFDN5, SKP1, PRPF19, CDC40, MRPL11, LCOR, LAPTM5, PABPC1, ARF3, HDGFL1, CDC20, CDC42, RPL6, PDK3, TOMM40, ATP5F1A, VAMP2, PSMC6, RANBP2, LAMA5, SEC16B, MED16, PCGF2, POLR3C, MRE11, ATP6V0A4, CPSF4, CENPN, ATP5F1D, PSMC3, NSMCE3, NOSIP, TLE2, VCL, UQCRC2, ACTR2, XRCC1, ACTR1B, PRKACG, STRAP, SNRPE, RELB, COPS3, BNIP1, GTF2A1, TBP, CDK5, TSEN2, CKS1B, MRPS25, LARP1B, KMT2D, AK6, CDK11A, RABGAP1L, DERL3, UBL5, ZMYM2, RPL8, PSMD6, CNOT10, POLD1, RPL19, CHMP4A, DERL1, ANAPC16, CDK18, EIF4A2, POP4, CCNE1, SYCP1, GTF3C3, HMGB1, CUL3, PRKAR1B, PIGU, RPL21, MAML2, GPS1, LARS1, INTS5, LIG1, HSPA5, ATP5F1E, TUBA3D, CHMP6, AP2M1, TRAF7, SAFB, CBX5, GEMIN8, RPS27L, RPL39, TOMM40L, STXBP5, TRA2B, SPCS1, RPL38, NFKBIA, USP14, NAT10, SOS2, SNRPG, HDGF, HCFC2, KMT2B, UBQLN2, CNOT12, TONSL, AUH, SRRM2, MCMBP, SUZ12, COX6B1, RAB10, RPN1, ARF1, POLR2I, HMGB2, U2AF2, PPP3R1, PCGF3, DHX9, CCNC, SMAD9, WDR12, SUGP1, SMC2, MED14, RPL32, CDKN1B, TGFBI, LAMB1, ORC2, TUBB2A, MAPK7, PPP1R3D, BANF1, MSH6, UBN1, NCAPH, SMAD3, RBM25, MTA1, STON2, ARID4B, RPS10, MED20, TAF12, SMU1, ELL, SYF2, CHAF1A, HSPA1L, ARID4A, RPLP0, TFPT, PSMD3, AIMP2, CDK19, FBL, HAT1, SINHCAF, TUBB6, PPIL3, H2BC1, KPNB1, HDAC2, RBP2, H2AC6, IK, UBE3A, STEEP1, DDX5, MECP2, KANSL3, CENPH, LIG3, YWHAH, WDR5, SAP30, SLA2, RPS10-NUDT3, MT-CO2, MED26, RFC3, ERGIC3, HNRNPAB, SMARCC1, EVI5, MT-ATP6, EXOC3, ACSL3, VPS26B, SNRPD1, RO60, NUP133, STK38L, MAGEA1, SKIC8, MAGEA10, NDN, RFC2, DTNBP1, ING3, RPS21, DARS1, PRKCSH, CUL1, KDM7A, ATP6V1C1, CNOT7, TLR1, PFDN1, CENPC, RGPD8, YWHAQ, RSL24D1, GPAA1, AP3B1, NUP88, MRPL27, NUP160, GTF3C5, PRKAG1, NHP2, RAE1, PRKAR2A, PIN1, RACK1, SMARCD2, SYK, RELA, EDC4, INTS7, MAPK3, RGPD5, PPME1, UQCRC1, PPP6R2, CDK2, DDX17, MRPL49, RAB8A, PDHB, SEC24C, PPP3CC, BRAF, MAPK1, MLLT10, TUBA4A, LLGL1, TAF7, EAF2, MKLN1, SMARCC2, GNPTG, EDC3, NCAPD2, LTV1, SNRPB2, EXOSC10, CTBP2, UTP4, TCP1, EIF2S2, ING1, OGDH, ATP5PD, H2BC21, SNRPF, RUVBL1, CENPP, MYL12A, RAF1, TADA1, HLTF, MRPL54, TRAPPC3, NMI, SPCS3, MRPS21, MAGEC2, MAP3K7, RPL27A, BCL10, SRRM1, CDK8, FBXW7, RPL36AL, NSMCE4A, ACTR1A, PPP2R1B, COX4I2, PSMD1, PCGF5, TMED9, NUP54, ADRM1, HSP90AA1, DNAJA1, ASH2L, BCAR1, TAF9B, CREBBP, SNX2, MRPL47, CD2BP2, KPNA2, TBL1X, NFKBIB, RBP1, CUL4B, POLR3F, MRPL28, H1-1, BOP1, RPL35A, ACSL4, SMC6, HPS5, POLR2D, BAZ1A, INTS6L, COG1, PPP2R5B, INTS1, DDX43, DXO, HNRNPH1, KDM2B, ACTR5, AIMP1, PSMA8, BAHD1, NDUFA9, NCOR2, BLOC1S6, CCND3, STK26, CENPM, GAA, EAF1, DYNC2H1, NCBP1, MAD2L1, NUP188, HSPB1, DYNC1H1, SRCAP, TAF4, STX6, PPP1R10, SFPQ, DCP2, SP1, SNRNP70, RBM8A, AQR, PDP2, AP1M2, MCRS1, PRPF4, PAK1, INO80E, RPS26, E2F4, ORC6, PCGF6, AP1S2, PAGR1, GSPT1, POLR2E, BLM

Column: LSA-2022-01397_TableS7.xlsx-Shared_Paralogs-p_y
Genes (60): SCFD1, DDX46, SNX1, VPS26A, HSD17B4, LDHA, DYNC1LI2, FUBP1, TUBG2, RAB8A, ACTN1, DHX15, RAB8B, TUBG1, LMNB1, SNX2, PRDX6, PSMB2, SF3B4, ST13, HINT1, EIF5B, LRRC40, FKBP3, ALDH7A1, ACADM, USP10, DDX20, PDIA4, KPNB1, SMC4, PPIL4, EFTUD2, GLO1, SUCLG2, LTA4H, TARDBP, HSPA14, P4HB, IGF2BP1, PPP6C, PDIA3, AQR, STIP1, MCCC2, PHGDH, CCT8, GDI2, DNM1L, PMPCB, SEC23B, TXNDC5, CRNKL1, IPO4, IGF2BP3, ACTN4, PMPCA, PRDX1, PRDX4, ALDH6A1

Column: LSA-2022-01397_TableS7.xlsx-Shared_Paralogs-p_x
Genes (67): VPS45, DDX17, DHX9, SNX6, SPTAN1, ALDH5A1, RNPEP, TARDBP, FUBP1, PCBP2, LMNB2, PPP1CB, EIF4A3, RAB2B, DYNC1LI1, TCP1, DDX42, TNPO1, IVD, RAB5C, KHSRP, P4HB, HSPA1A, SMC3, DDX1, PRPF6, SUCLA2, PRDX2, TNPO2, HSPA8, USP5, SEC23A, ACAD9, PSMB3, NPEPPS, PRDX3, RAB14, HNRNPK, CTBP1, UQCRC1, FKBP2, PDIA6, SCRIB, TUBA1A, MDH2, GDI1, GLOD4, DDX6, DDX5, TUBA1B, GTPBP1, PCCB, SPTBN1, ERP44, ALDH6A1, UPF1, SGTA, OPA1, SYNCRIP, USP14, PDIA3, STUB1, HINT2, HSD17B10, VPS26B, RAB2A, PPIG
